Paper: PMC8809895
Source: Rummagene, which extracts columns of genes from supplementary tables. Genes are given as human symbols even where the study used another organism, and not in the table's order.

Column: elife-70878-supp1.xlsx-Motifs-Transcription_factor; elife-70878-supp1.xlsx-ENCODE_ChIP-seq_peak_statistics-Unnamed_0; elife-70878-fig1-data1.csv--Unnamed_0
Caption: reproducible ChIP-seq peaks, we used the corresponding position weight matrix (PWM) of each TF (**Supplementary file 1**)  Tables include motif information for transcription factors (TFs), statistics of chromatin immunoprecipitation sequencing (ChIP-seq) peaks based on the ENCODE data, and the region targets and region-specific primers used for the CRISPR experiments
Genes (73): ATF1, ATF3, BACH1, BHLHE40, CEBPB, CEBPG, CREB1, CREM, CTCF, CUX1, E2F1, E2F3, E2F5, E2F7, E2F8, EGR1, ELF1, ELF4, ELK1, ETS1, ETV1, ETV6, FOSL1, FOXA3, FOXJ2, GABPA, GATA1, GATA2, IKZF1, IRF1, IRF2, IRF9, JUN, JUNB, JUND, KLF1, KLF13, KLF16, MAFK, MEF2A, MEIS2, MYC, NFATC3, NFE2, NFIC, NFIX, NR2C1, NR2C2, NR2F1, NR2F2, NR2F6, NRF1, PBX2, PKNOX1, RREB1, RUNX1, SOX6, SP1, SPI1, SREBF2, SRF, STAT1, STAT2, STAT5A, TAL1, TCF12, TCF3, TEAD1, TEAD2, TEAD4, TFDP1, USF2, ZEB2
